Paper: PMC9838785
Gene lists read by software from the paper's tables and supplementary files (Rummagene). Names were converted to human gene symbols, whatever the organism studied; row order is not kept.

Column: SRT-29-e13231.nxml--Unnamed_0
Caption: or more of generated lower, upper, and linear models for each skin feature (Tables **2**)  Lists of frequently selected single‐nucleotide polymorphisms (SNPs) for generated lower, upper, and linear models for skin color and pigmented spots—upper: ●, lower: ○, and linear: ▴GenesOCA2ASIPIRF4MC1RVit A (BCMO1)Vit B6 (NBPF3)Vit D (GC)Vit D (NADSYN1)Vit D (CYP2R1)Vit D (DHCR7)Vit E (CYP4F2)Vit E (SCARB1)ESR1ESR2Adiponectin RFC4—ADIPOQAdiponectin CDH13LEPRVEGFAVEGFCFBLN5ELNCOL1A1MMP1MMP2ITGA2HAS2HAS3
Genes (17): ESR2, MC1R, HAS3, IRF4, COL1A1, MMP2, TNFRSF1B, SOD2, VEGFC, LEPR, MMP1, VEGFA, OCA2, GPX1, FBLN5, LEP, ASIP
